Paper: PMC6260990
Gene lists read by software from the paper's tables and supplementary files (Rummagene). Names were converted to human gene symbols, whatever the organism studied; row order is not kept.

Column: 12943_2018_909_MOESM1_ESM.docx-8-Gene_symbol
Caption: and Cytoplasmic Extraction Reagents (Thermo Scientific). The primer sequences were indicated in Additional file **1**  Table S1. List of the primer sequences. Table S2. The association of PPM1F expression with clinicopathologic characteristics of HCC patients. Table S3. Cox regression analysis of PPM1F expression as survival predictor of HCC patients. Table S4. Identification of miRNAs targeting PPM1F gene by microRNA.org. Table S5. Identification of miRNAs targeting PPM1F gene by TargetScan_7.1. Table S6. The association of miR-490-3p expression with clinicopathologic characteristics of HCC patients. Table S7. Cox regression analysis of miR-490-3p expression as survival predictor of HCC. Table S8. Cox regression analysis of miR-490-3p expression as recurrence predictor of HCC. Table S9. Identification of the circRNAs than sponge the miR-490-3p. Table S10. List of Ago2 occupancy in the region of circSLC3A2. Table S11. The association of circSLC3A2 expression with clinicopathologic characteristics of HCC patients. Table S12. Cox regression analysis of circSLC3A2 expression as survival predictor of HCC. (DOCX 46 kb)
Genes (9): TCF4 BCAS3 ATP5PD XRN2 SATB1 RPL27A LTBP1 AP3S2 SLC3A2
